Paper: PMC9343205
Gene lists read by software from the paper's tables and supplementary files (Rummagene). Names were converted to human gene symbols, whatever the organism studied; row order is not kept.

Column: BMRI2022-2114699.nxml--Upregulated_genes
Caption: downregulated in DEGs1, while 144 genes were upregulated and 9 genes were downregulated in DEGs**2**  The top 15 upregulated and 9 downregulated genes between the treated group and the control groupGene namesMIR1276S1PR2PKDCCRSPO4CDC42EP4LETM1OSGIN1SERPINA3CACFD1
Genes (13): CD3G ADAMDEC1 SELL SORL1 CD8B MNDA IL2RG CD2 NCOR2 CCR2 IL2RB PLB1 CD8A

Column: BMRI2022-2114699.nxml--Unnamed_3
Genes (8): PKDCC LETM1 CACFD1 S1PR2 SERPINA3 CDC42EP4 OSGIN1 RSPO4
